Gene lists read by software from the paper's tables and supplementary files (Rummagene). Names were converted to human gene symbols, whatever the organism studied; row order is not kept.

Genes (31): ALDOC, ARRDC3, ATF3, BEST1, BNIP3, BTG2, CD69, CEBPB, CHAC1, CXCL8, DDIT3, EGR1, FOS, GADD45A, H2AC14, H2AC17, H2BC11, H2BC18, H4C14, IER3, JUN, KLF6, MAP1LC3B, NFKB2, NFKBIZ, PPP1R15A, RGS16, RND1, SESN2, TCP11L2, TRIB3
Column: 13045_2015_206_MOESM5_ESM.docx-0-Up-Regulated_genes_PF-00477736_vs_DMSO_1

Paper: PMC4635624
